Paper: PMC10682849
Gene lists read by software from the paper's tables and supplementary files (Rummagene). Names were converted to human gene symbols, whatever the organism studied; row order is not kept.

Column: EHF2-10-3582-s001.docx-1-Table_S2_Levels_of_TNF-alpha_related_plasma_proteins_and_NT-proBNP_in_the_study_population
Caption: a recently published article. 30 The patients' haemodynamics are presented in Supporting Information, Table **S1**  Table S1. Haemodynamic data of patients, including before and at one‐year follow‐up after HT. Table S2. Levels of TNF‐alpha related plasma proteins and NT‐proBNP in the study population. Table S3. ROC analysis of transplant‐free survival for six prognostic protein candidates. Table S4. Correlation between prognostic proteins and haemodynamics, including NT‐proBNP  Click here for additional data file
Genes (20): CASP3, CD27, CD40LG, FADD, FAS, FASLG, LTBR, TNFRSF10A, TNFRSF10B, TNFRSF10C, TNFRSF13B, TNFRSF14, TNFRSF19, TNFRSF1A, TNFRSF1B, TNFRSF4, TNFRSF6B, TNFSF10, TNFSF13, TNFSF13B
